Source: Rummagene, which extracts columns of genes from supplementary tables. Genes are given as human symbols even where the study used another organism, and not in the table's order.

Genes (38): PSMD3 PSMC4 PSMD12 PSMB4 PSMA5 PSMD4 PSMD8 USP14 PSMD1 PSMC6 PSMB7 PSMC1 PSMA4 PSMB6 PSMB2 UCHL5 PSMB9 PSMC3 PSMB1 PSMA1 PSMC5 PSMD14 PSMD11 PSMB5 PSMB8 PSMA2 PSMB3 ADRM1 PSMB10 PSMD9 PSMA7 PSMD7 PSMA3 PSMC2 PSMD6 PSMD2 PSMA6 PSMD13
Column: 41419_2021_Article_3441.nxml--Homo_sapiens
Caption: particle (CP or 20 S complex) attached to one or both ends by a **1**  Proteasome subunits names and functionPSMD3PSMD12PSMD11PSMD6PSMD7PSMD13PSMD14PSMD8PSMD9PSMD2PSMD1PSMD4ADRM1PSMC2PSMC1PSMC4PSMC6PSMC3PSMC5PSMA6PSMA2PSMA4PSMA7PSMA5PSMA1PSMA3PSMB6PSMB9PSMB7PSMB10PSMB3PSMB2PSMB5PSMB8PSMB1PSMB4USP14UCH37

Paper: PMC7862491
